Paper: PMC4116208
Source: Rummagene, which extracts columns of genes from supplementary tables. Genes are given as human symbols even where the study used another organism, and not in the table's order.

Column: pone.0103514.s006.xls-LuminalLike_vs_Basal-like-Gene_Symbol
Caption: fold change of 2 or greater (Table 3; for a detailed gene lists see **Tables S5**)  Genes differentially expressed between Luminal-like and the other subtypes. Differentially expressed genes were found from pair-wise comparisons between Luminal-like and the rest of the molecular subtypes. Total of 11,982 were used for the analyses.(XLS)  Click here for additional data file
Genes (164): ABAT, ACOX2, ACTR3B, ADIRF, AGR2, ALCAM, AMIGO2, ANP32E, ANXA9, APOBEC3B, APOD, AR, ART3, ASPN, ASS1, BBOX1, BCL11A, BMERB1, CA12, CALML5, CAMK2N1, CCND1, CDC20, CDH3, CEACAM6, CERS6, CFD, CHI3L1, CHI3L2, COL9A3, CPB1, CRABP1, CRIP1, CRYAB, CSRP2, CXCL14, CYP4B1, DCPH1, DHRS2, DNAJC12, DNALI1, DSC2, DUSP4, ECI2, EEF1A2, ELF5, EN1, EVL, FABP4, FABP5, FABP7, FBP1, FOXA1, FOXC1, FOXM1, GABRP, GALNT6, GALNT7, GATA3, GBP1, GFRA1, GJA1, GPRC5A, GSTM3, GSTP1, HSPB1, IFRD1, IGFBP4, IL6ST, IMPA2, INAVA, INPP4B, KLK5, KRT14, KRT15, KRT16, KRT17, KRT18, KRT23, KRT5, KRT6B, KRT81, LAMP3, LDHB, LMO4, LRRC17, MAGED2, MAPT, MELK, METRN, MIA, MLPH, MMP12, MMP7, MREG, MSLN, NAT1, NDRG1, NFIB, NHERF1, NPY1R, NRIP1, PADI2, PDZK1, PERP, PFKP, PHGDH, PIP, PLAAT3, PLAAT4, PLAT, PLEKHF2, PLS3, PROM1, PRSS23, PTX3, RARRES1, RBM47, RHOB, RNASE4, S100A2, SCGB1D2, SCGB2A1, SCGB2A2, SCRG1, SCUBE2, SEMA3C, SERPINA5, SERPINB5, SFRP1, SH3BGRL, SLC19A2, SLC2A10, SLC39A6, SLC44A4, SLC6A14, SLC7A5, SLPI, SOX9, STC2, TBC1D9, TCF7L1, TFF1, TFF3, TM4SF1, TMC5, TMEM158, TMSB15A, TMSB15B, TOM1L1, TOX3, TPBG, TPSB2, TSPAN13, TSPYL5, TTK, UCHL1, UGCG, UGDH, VAV3, VGLL1, WWP1, XBP1, ZIC1

Column: pone.0103514.s006.xls-LuminalLike_vs_Claudin-low-Gene_Symbol
Genes (99): ACKR1, ADH1B, ADIPOQ, AGR2, ANXA1, AZGP1, C1QA, C1QB, C1S, CA12, CAV1, CCL19, CCND1, CD52, CDH1, CHRDL1, CORO1A, CPB1, CPVL, CRABP2, CRIP1, CSF2RB, CTSC, CXCL13, CXCL9, DCPH1, DHRS2, DNAJC12, EEF1A2, EFHD1, EMP2, ENPP2, EPCAM, EVI2A, EVI2B, FABP4, FABP5, FGL2, FOXA1, G0S2, GALNT6, GATA3, GFRA1, GIMAP6, GMFG, GPRC5A, GPX3, GSTM3, HCLS1, IFI16, IGFBP2, IRX5, ITGB2, JCHAIN, KCTD12, KRT18, KRT19, LPL, LY96, LYZ, MLPH, MMP12, MMP9, MS4A1, MS4A4A, MUC1, NAT1, NHERF1, NPY1R, PLAC8, POU2AF1, PTPRC, RAB25, RARRES1, SCGB1D2, SCGB2A2, SCUBE2, SERPINA3, SERPINE2, SLC19A2, SLC2A10, SLC39A6, SORD, SRGN, SRPX, SYNE3, TBC1D9, TFF1, TFF3, TOB1, TOM1L1, TOX3, TPD52, TRPS1, TSPAN13, TUFT1, VAV3, VCAM1, XBP1

Column: pone.0103514.s006.xls-LuminalLike_vs_ERBB2-Gene_Symbol
Genes (49): AKR1B10, ASS1, CA12, CALML5, CEACAM6, CLCA2, CP, CPB1, CRISP3, CXCL14, DCPH1, DNAJC12, ERBB2, EVL, FGG, GATA3, GFRA1, GRB7, INAVA, KMO, MMP1, NAT1, NPY1R, PADI2, PDZK1, PGAP3, PNMT, PROM1, PSMD3, RETREG1, RRM2, S100A7, S100A8, S100A9, S100P, SCUBE2, SDC1, SERHL2, SERPINA3, SLC39A6, SLPI, SOX11, STARD3, STC2, TFF1, TFF3, TMEM45A, TRPS1, TSPAN8

Column: pone.0103514.s006.xls-LuminalLike_vs_Luminal_A-Gene_Symbol
Genes (14): AZGP1, CXCL9, DNAJC12, GJA1, GRIA2, LTF, MMP1, NAT1, NPY1R, PIP, PSD3, SCUBE2, STC2, TMC5

Column: pone.0103514.s006.xls-LuminalLike_vs_Luminal_B-Gene_Symbol
Genes (8): CPB1, DNAJC12, GRIA2, LTF, NPY1R, SCGB2A2, SLC19A2, SLC39A6

Column: pone.0103514.s006.xls-LuminalLike_vs_Normal-like-Gene_Symbol
Genes (61): ABCA8, ACKR1, ACTG2, ADAMTS5, ADH1B, APOD, BBOX1, CAV1, CCNB1, CENPU, CHRDL1, CKS2, CLDN8, COL11A1, CRYAB, CXCL10, CXCL2, EGR1, FABP4, FMO2, FOS, FOSB, GABRP, ID4, IGF1, ISG15, ITM2A, JCHAIN, JPT1, KIT, KRT14, KRT15, KRT17, KRT5, LPL, LTF, MATN2, MMP1, MMP7, MYLK, OPRPN, OXTR, PIP, PRC1, PROM1, PROS1, PTN, RGS2, RRM2, SCGB2A2, SFRP1, SLPI, SPARCL1, SRPX, TCN1, TGFBR3, TOP2A, UBE2S, VTCN1, WIF1, ZWINT

Column: pone.0103514.s006.xls-LuminalLike_vs_Apocrine-Gene_Symbol
Genes (160): AACS, ABCA12, ACADL, ACADM, ACE2, ACSL1, ACSM1, ACSS3, AGL, AKR1B10, AKR1C1, AKR1C3, AKR1D1, ALCAM, ALDH1A3, ALDH3B2, ALOX15B, AMIGO2, ANP32E, APOD, AQP3, ARNT2, ASS1, AZGP1, BLVRB, BRINP3, CALML5, CCND1, CHST1, CLCA2, CLDN8, CLIC3, CLU, CRABP2, CRAT, CRIP1, CRYAB, CSGALNACT1, CSTA, CUX2, CXCL14, CYP2J2, DBI, DCPH1, DHCR24, DHCR7, DHRS2, DNAJC12, ECHDC2, ESRRG, ETFA, EVL, FABP6, FABP7, FAH, FAR2, FDFT1, FKBP5, FMO5, G6PD, GABRE, GALE, GATA3, GFRA1, GGT1, GGTLC1, GJA1, GNMT, GOLM1, GUSB, H2AC8, H2BC12L, HILPDA, HMGCS2, HMGN4, HPD, HPGD, HSD17B2, IDH1, IDH2, IDI1, IFI27, IFI44L, IFIT1, IFITM1, IGFBP2, IGFBP4, IL6ST, INAVA, IQGAP2, ISG15, KMO, KRT7, KYNU, LBP, LGALS3BP, LIMCH1, LTF, MAOB, MCCC1, MPHOSPH6, MSMO1, MX1, MYBPC1, MYOM2, NAMPT, NAT1, NIBAN1, NPY1R, ORM1, PAPSS2, PDIA5, PDZK1, PDZK1IP1, PERP, PGC, PIP, PLAT, PNMA1, PON3, PRSS23, PXMP4, QPRT, RETREG1, S100A14, S100A7, S100A8, S100A9, S100P, SAR1B, SCCPDH, SCD, SCGB1D2, SCGB2A1, SCGB2A2, SCP2, SERHL2, SERPINA3, SERPINA5, SLC26A3, SLC39A6, SLPI, SMCO4, SMPDL3A, SRD5A1, STC2, STK39, TARP, TBC1D9, TFAP2B, TFF1, TFF3, TRIM36, TRIM68, TRPS1, TRPV6, TSPAN8, TUBA1A, UGT2B28, ZBTB16

Column: pone.0103514.s002.xls-Sheet1-Gene_Symbol
Caption: assignments among our collection of breast tumor profiles we used 710 intrinsic genes (see **Table S1**)  710 intrinsic genes used for assigning molecular subtypes to 1,593 tumor samples. (XLS)  Click here for additional data file
Genes (708): ABAT, ABCC3, ABLIM1, ACAA2, ACADM, ACADSB, ACAT1, ACOX2, ACSL1, ACTG2, ADAM9, ADAMDEC1, ADGRG1, ADGRL2, ADH1B, ADRA2A, AGL, AGO2, AGR2, AHNAK, AK2, AKAP1, AKR1A1, AKR7A2, AKR7A3, AKT3, ALCAM, ALDH1A1, ALDH3A2, AMFR, ANK3, ANKRD27, ANP32E, ANXA1, ANXA3, ANXA9, AOC3, AP3M2, APBB2, APOBEC3B, APOD, AQP1, AQP3, AR, AREG, ARHGDIB, ARMC1, ARMCX2, ARNT2, ASF1A, ASPM, ASPN, ATAD2, ATP2B1, ATP6V0A4, ATP6V1G1, ATP7B, ATP8A1, BACE2, BAG1, BAMBI, BCL11A, BCL2, BCL2A1, BEX1, BEX3, BIK, BIRC5, BLVRA, BMI1, BMP7, BSPRY, BST2, BTG2, BTG3, BTN3A3, BUB1, BUB3, CA12, CA2, CALCA, CALML4, CALML5, CAP2, CAPN6, CASP1, CASP7, CAV1, CAV2, CBR3, CBR4, CBS, CCL18, CCNB1, CCNB2, CCND1, CCNE1, CD24, CD36, CD38, CD3D, CD58, CD59, CDC42BPA, CDC6, CDH1, CDH3, CDKN1B, CDKN1C, CDKN2A, CDKN3, CEACAM5, CEBPG, CELSR1, CELSR2, CENPA, CENPE, CENPF, CENPU, CERS2, CFLAR, CGA, CHI3L1, CHI3L2, CHST2, CIRBP, CITED2, CKS2, CLDN3, CLDN4, CLDN8, CLGN, CLN5, CLU, CMAS, CNN3, CNTNAP2, COL11A1, COL4A5, COL6A3, COL9A1, COL9A3, COLEC12, COX6C, CP, CPA3, CPB1, CRABP1, CRABP2, CRAT, CRIP1, CRYAB, CRYZ, CSRP2, CST6, CSTB, CTBP2, CTDSPL, CTNNAL1, CTNND2, CTPS1, CTSH, CTSK, CTSS, CTSV, CTTN, CX3CL1, CXCL1, CXCL9, CYBRD1, CYC1, CYFIP2, DACH1, DBI, DDHD2, DDX17, DHCR7, DHRS7, DIO1, DLK1, DMD, DNAJC1, DNAJC12, DNALI1, DPT, DPYSL2, DSC2, DSG2, DST, DUSP14, DUSP4, DUSP6, E2F1, E2F5, EAF2, ECHDC1, ECHDC3, ECI2, EDNRB, EEF1A2, EFHC1, EFNA4, EFNB2, EFS, EGFR, EGLN3, EIF4EBP1, ELAPOR1, ELF3, ELOVL5, EN1, ENC1, EPAS1, EPHX2, EPN3, ERBB2, ESR1, ETFA, ETFB, EZH2, F2R, F2RL1, FABP4, FABP7, FADD, FAH, FAM3C, FASN, FBL, FBLN2, FBP1, FCGBP, FDXR, FGF13, FGFR2, FGFR4, FGG, FHL1, FJX1, FKBP11, FLNB, FMO5, FMOD, FOLR1, FOXA1, FOXC1, FUBP1, FUCA1, FXYD3, FXYD6, FYCO1, FZD1, FZD10, FZD6, FZD7, GABRE, GABRP, GALE, GALNT10, GALNT14, GALNT3, GALNT7, GAMT, GAS2L1, GATA3, GATM, GCAT, GFRA1, GFUS, GGH, GLDC, GNAS, GPI, GPRC5C, GPSM2, GPX3, GPX4, GPX7, GRB14, GRB7, GRIA2, GSE1, GSN, GSTA4, GSTK1, GSTM1, GSTM2, GSTM3, GSTP1, GSTT1, GTPBP4, GULP1, GUSB, H1-0, H1-2, H2AC8, H2BC12L, H2BC21, H2BC5, H3-3B, HDAC2, HEBP1, HINT1, HMGB3, HMGCS2, HOXB2, HOXB6, HOXB7, HOXC10, HSD17B2, HSD17B4, HSPA14, HSPA2, HSPB8, HTATIP2, ID4, IDH2, IFI27, IFI44, IFIT1, IFIT5, IFITM1, IFRD1, IGF1, IGFBP2, IGFBP5, IGFBP6, IL13RA1, IL6ST, IMPA2, INHBA, INHBB, INPP4B, IQGAP2, IRS1, ISG20, ITGB1BP1, ITM2A, ITM2C, ITPRID2, JADE2, JCHAIN, JPT1, KATNA1, KCNK1, KCNN4, KCNS3, KCTD3, KDELR2, KDELR3, KIF13B, KIF23, KIF2C, KIN, KIT, KLF4, KLK10, KLK5, KLK7, KRT14, KRT15, KRT17, KRT18, KRT19, KRT23, KRT5, KRT6B, KRT7, KRT8, KYNU, LAMA3, LAMB3, LAPTM4B, LAPTM5, LBP, LBR, LDHB, LEPROTL1, LGALS2, LPL, LRBA, LRIG1, LRRC17, LRRFIP1, LSM1, LTB, LTF, LXN, LY6D, LYN, LYPLA1, MAD2L1, MAF, MAGEA12, MAGEA3, MAGEA4, MAGED2, MAOA, MAOB, MAP1B, MAP2K4, MAPT, MARCO, MB, MCCC2, MCM2, MELK, MFAP2, MFAP3L, MGLL, MIA, MID1, MKI67, MKNK2, MLF1, MLPH, MMP1, MMP11, MMP7, MPHOSPH6, MRPL15, MRPL34, MRPL58, MRPL9, MRPS14, MRTFB, MSH2, MSMB, MSX2, MT1X, MTA1, MTMR2, MTSS1, MUC1, MX1, MXI1, MYB, MYBL1, MYC, MYO10, MYO5C, MYO6, NANS, NAT1, NAT2, NAV2, NDP, NDRG2, NEBL, NEDD4L, NEK2, NEK4, NELL2, NFE2L3, NFIB, NFIX, NHERF1, NME1, NMI, NPDC1, NPEPPS, NQO1, NRAS, NRBF2, NRG1, NRIP1, NUCB2, NUDT15, OGT, OLFM1, OMD, OSBPL3, OSR2, OXCT1, P2RY2, PADI2, PAM, PAPSS2, PBX1, PBX3, PCM1, PCNA, PDCD4, PDCD5, PDE4B, PDGFRA, PDK3, PDXK, PEG10, PEG3, PER2, PERP, PFKFB3, PHGDH, PHYH, PIGT, PIK3R1, PIK3R3, PIP, PIR, PITPNC1, PLAAT1, PLAAT4, PLAC8, PLAT, PLCB1, PLK2, PLOD2, PLPP3, PLSCR1, PNPLA4, POLB, PON3, POP4, PPFIA1, PPFIBP2, PPIF, PPM1H, PPP1R3C, PRAME, PRC1, PRDX4, PREP, PRKACB, PRKCI, PRKX, PRLR, PRNP, PRPSAP1, PRSS16, PRSS23, PSD3, PSMB10, PSMB4, PSMD12, PSMD3, PSPH, PTEN, PTGER3, PTHLH, PTK6, PTN, PTPRF, PTPRK, PTPRN2, PTPRT, PTTG1, PUM3, PVALB, PXMP2, PYCARD, QDPR, QPRT, RAB11FIP1, RAB27A, RAB31, RABEP1, RABGAP1L, RACGAP1, RAD51AP1, RALGPS1, RANBP1, RARA, RARRES1, RB1CC1, RBBP8, RBM8A, RBP4, RDX, REPS2, RFC3, RFC4, RGS10, RGS5, RIGI, RLN2, RNF141, RPL19, RPL29, RRAGD, RRM2, RSU1, S100A14, S100A8, S100A9, S100P, SCD, SCML1, SCNN1A, SCPEP1, SCRIB, SCRN1, SCUBE2, SDC1, SDC2, SELENBP1, SEMA3B, SEMA3C, SERPINA3, SERPINA5, SERPINB5, SERPINH1, SFRP1, SGCE, SH3BGRL, SIAH2, SLC16A6, SLC19A2, SLC1A1, SLC24A3, SLC25A4, SLC27A2, SLC39A4, SLC39A6, SLC5A6, SLPI, SMARCE1, SNRPD1, SNRPN, SNX1, SNX7, SOD2, SOX4, SOX9, SP110, SPAG5, SPART, SPDEF, SQLE, SQOR, SREBF1, SRI, SRPK1, STAT1, STC1, STC2, STK24, STMN1, STOM, SYCP2, SYNGR1, TAP1, TARBP1, TBL1XR1, TBX3, TCEAL1, TCEAL4, TCF7L1, TCF7L2, TCN1, TCP1, TFAP2B, TFF1, TFF3, TFPI2, TFRC, TGFB2, TGFBR3, TIMP3, TK1, TLR7, TM4SF1, TMEM131L, TMEM14A, TNC, TNFRSF17, TNFRSF21, TNFSF4, TOB1, TOM1L1, TOP2A, TP53, TP53BP2, TPD52, TPD52L1, TPM1, TRAF4, TRAM1, TRIM2, TRIM29, TRPS1, TRPV6, TTC12, TTK, TTLL4, TTYH1, TULP3, TUSC3, TXNIP, TYMS, UBE2C, UBE2E3, UCHL1, UCHL3, VAV3, VEGFD, VGLL1, WASF3, WFDC2, WNT5A, WWP1, XBP1, YBX3, YWHAZ, ZDHHC13, ZFP36L2, ZNF165, ZNF217

Column: pone.0103514.s003.xls-Table_S2-Gene_Symbol
Caption: genes (see “Molecular subtype assignment” section), 518 genes were shared by all samples (see **Table S2**)  518 intrinsic genes used for assigning molecular subtypes to tumor samples from NKI cohort. (XLS)  Click here for additional data file
Genes (517): ABAT, ABCC3, ACAA2, ACADM, ACADSB, ACAT1, ACOX2, ACTG2, ADAM9, ADGRG1, ADRA2A, AGL, AGO2, AGR2, AHNAK, AK2, AKAP1, AKR1A1, AKR7A2, AKR7A3, AKT3, ALCAM, AMFR, ANK3, ANXA1, ANXA3, ANXA9, AOC3, AP3M2, APBB2, APOD, AQP1, AQP3, AR, AREG, ARHGDIB, ATP2B1, ATP7B, ATP8A1, BACE2, BAG1, BCL2, BCL2A1, BIK, BIRC5, BLVRA, BMI1, BMP7, BST2, BTG2, BTG3, BTN3A3, BUB1, BUB3, CA12, CA2, CALCA, CAP2, CAPN6, CASP1, CASP7, CAV1, CAV2, CBR3, CBS, CCNB1, CCNB2, CCND1, CD24, CD36, CD38, CD3D, CD58, CD59, CDC6, CDH1, CDH3, CDKN1B, CDKN1C, CDKN2A, CDKN3, CEACAM5, CEBPG, CELSR1, CELSR2, CENPA, CENPE, CENPF, CFLAR, CGA, CHI3L1, CHI3L2, CHST2, CIRBP, CITED2, CKS2, CLDN3, CLDN4, CLDN8, CLGN, CLN5, CLU, CNN3, COL11A1, COL4A5, COL6A3, COL9A1, COL9A3, COX6C, CP, CPA3, CPB1, CRABP1, CRABP2, CRAT, CRYAB, CRYZ, CSRP2, CST6, CSTB, CTBP2, CTNNAL1, CTNND2, CTPS1, CTSH, CTSK, CTSS, CTSV, CYC1, DBI, DDX17, DHCR7, DIO1, DLK1, DMD, DPT, DPYSL2, DSC2, DSG2, DUSP4, DUSP6, E2F1, E2F5, ECI2, EDNRB, EEF1A2, EFNA4, EFNB2, EGFR, EIF4EBP1, ELAPOR1, ELF3, EN1, ENC1, EPAS1, EPHX2, ERBB2, ESR1, ETFA, ETFB, EZH2, F2R, F2RL1, FABP4, FABP7, FADD, FAH, FASN, FBL, FBLN2, FBP1, FCGBP, FDXR, FGF13, FGFR2, FGFR4, FGG, FHL1, FJX1, FLNB, FMO5, FMOD, FOLR1, FOXC1, FUBP1, FUCA1, FXYD3, FZD1, FZD10, FZD6, FZD7, GABRE, GABRP, GALE, GALNT3, GALNT7, GAMT, GATA3, GATM, GCAT, GFRA1, GFUS, GGH, GLDC, GPI, GPRC5C, GPX3, GPX4, GRB14, GRB7, GRIA2, GSE1, GSN, GSTA4, GSTM1, GSTM2, GSTM3, GSTP1, GSTT1, GUSB, H1-0, H2BC12L, H3-3B, HDAC2, HMGCS2, HOXB2, HOXB6, HOXB7, HOXC10, HSD17B2, HSD17B4, HSPA2, ID4, IDH2, IFI27, IFIT1, IFITM1, IFRD1, IGF1, IGFBP2, IGFBP5, IGFBP6, IL13RA1, IL6ST, IMPA2, INHBA, INHBB, INPP4B, IQGAP2, IRS1, ISG20, ITM2A, ITM2C, ITPRID2, KATNA1, KCNK1, KCNN4, KCNS3, KDELR2, KDELR3, KIF13B, KIN, KIT, KLF4, KLK10, KLK5, KLK7, KRT14, KRT15, KRT17, KRT18, KRT19, KRT5, KRT6B, KRT7, KRT8, KYNU, LAMA3, LAMB3, LAPTM5, LBR, LDHB, LGALS2, LPL, LRRFIP1, LSM1, LTB, LTF, LXN, LYN, LYPLA1, MAD2L1, MAF, MAGEA12, MAGEA3, MAGEA4, MAOA, MAOB, MAP1B, MAP2K4, MAPT, MARCO, MB, MCM2, MFAP2, MIA, MID1, MKI67, MMP1, MMP11, MMP7, MPHOSPH6, MRPL58, MSH2, MSMB, MSX2, MT1X, MTA1, MTMR2, MUC1, MX1, MXI1, MYB, MYBL1, MYC, MYO10, MYO5C, MYO6, NAT1, NAT2, NDP, NDRG2, NEBL, NEK2, NELL2, NFE2L3, NFIB, NFIX, NHERF1, NME1, NMI, NPDC1, NPEPPS, NRAS, NRG1, NRIP1, NUCB2, OGT, OMD, P2RY2, PAM, PAPSS2, PBX1, PBX3, PCM1, PCNA, PDCD4, PDCD5, PDE4B, PDGFRA, PDK3, PDXK, PEG3, PER2, PFKFB3, PHGDH, PHYH, PIK3R1, PIK3R3, PIP, PIR, PLAAT4, PLAT, PLOD2, PLPP3, PLSCR1, POLB, PON3, POP4, PPFIA1, PPFIBP2, PPIF, PRAME, PRC1, PREP, PRKACB, PRKCI, PRKX, PRLR, PRNP, PRPSAP1, PRSS16, PSMB10, PSMB4, PSMD12, PSMD3, PSPH, PTEN, PTGER3, PTHLH, PTK6, PTN, PTPRF, PTPRK, PTPRN2, PTPRT, PTTG1, PUM3, PVALB, QDPR, QPRT, RAB27A, RAB31, RANBP1, RARA, RARRES1, RBBP8, RBM8A, RBP4, RDX, REPS2, RFC3, RFC4, RGS10, RGS5, RLN2, RPL19, RPL29, RSU1, S100A14, S100A8, S100A9, S100P, SCD, SCML1, SCNN1A, SDC1, SDC2, SELENBP1, SEMA3B, SEMA3C, SERPINA3, SERPINA5, SERPINB5, SERPINH1, SFRP1, SGCE, SH3BGRL, SIAH2, SLC16A6, SLC19A2, SLC1A1, SLC25A4, SLC5A6, SLPI, SMARCE1, SNRPD1, SNRPN, SNX1, SNX7, SOD2, SOX4, SOX9, SQLE, SREBF1, SRI, SRPK1, STAT1, STC1, STC2, STK24, SYCP2, SYNGR1, TARBP1, TCEAL1, TCF7L2, TCN1, TCP1, TFAP2B, TFF1, TFF3, TFPI2, TFRC, TGFB2, TGFBR3, TIMP3, TK1, TM4SF1, TMEM131L, TNFRSF17, TNFSF4, TOB1, TOM1L1, TOP2A, TP53, TP53BP2, TPD52, TPD52L1, TPM1, TRAF4, TRPS1, TTK, TTYH1, TULP3, TYMS, UBE2E3, UCHL1, UCHL3, VAV3, VEGFD, WASF3, WNT5A, XBP1, YBX3, YWHAZ, ZNF165, ZNF217

Column: pone.0103514.s007.xls-LuminalLike_vs_Basal-Gene_Symbol
Caption: 2 or greater (Table 3; for a detailed gene lists see Tables S5 and **S6**)  Genes differentially expressed between Luminal-like and the other subtypes. Differentially expressed genes were found from pair-wise comparisons between Luminal-like and the rest of the molecular subtypes. Total of 710 genes were used for the analyses.(XLS)  Click here for additional data file
Genes (95): ABAT, ACOX2, AGR2, ALCAM, ANP32E, ANXA9, APOBEC3B, APOD, AR, ASPN, BCL11A, CA12, CALML5, CCND1, CDH3, CHI3L1, CHI3L2, COL9A3, CPB1, CRABP1, CRIP1, CRYAB, CSRP2, DNAJC12, DNALI1, DSC2, DUSP4, ECI2, EEF1A2, EN1, FABP4, FABP7, FBP1, FOXA1, FOXC1, GABRP, GALNT7, GATA3, GFRA1, GSTM3, GSTP1, IFRD1, IL6ST, IMPA2, INPP4B, KLK5, KRT14, KRT15, KRT17, KRT18, KRT23, KRT5, KRT6B, LDHB, LRRC17, MAGED2, MAPT, MELK, MIA, MLPH, MMP7, NAT1, NFIB, NHERF1, NRIP1, PADI2, PERP, PHGDH, PIP, PLAAT4, PLAT, PRSS23, RARRES1, SCUBE2, SEMA3C, SERPINA5, SERPINB5, SFRP1, SH3BGRL, SLC19A2, SLC39A6, SLPI, SOX9, STC2, TCF7L1, TFF1, TFF3, TM4SF1, TOM1L1, TTK, UCHL1, VAV3, VGLL1, WWP1, XBP1

Column: pone.0103514.s007.xls-LuminalLike_vs_Claudin-Gene_Symbol
Genes (42): ADH1B, AGR2, ANXA1, CA12, CAV1, CCND1, CDH1, CPB1, CRABP2, CRIP1, CXCL9, DNAJC12, EEF1A2, FABP4, FOXA1, GATA3, GFRA1, GPX3, GSTM3, IGFBP2, JCHAIN, KRT18, KRT19, LPL, MLPH, MUC1, NAT1, NHERF1, PLAC8, RARRES1, SCUBE2, SERPINA3, SLC19A2, SLC39A6, TFF1, TFF3, TOB1, TOM1L1, TPD52, TRPS1, VAV3, XBP1

Column: pone.0103514.s007.xls-LuminalLike_vs_HER2-Gene_Symbol
Genes (27): CA12, CALML5, CP, CPB1, DNAJC12, ERBB2, FGG, GATA3, GFRA1, GRB7, MMP1, NAT1, PADI2, PSMD3, RRM2, S100A8, S100A9, S100P, SCUBE2, SDC1, SERPINA3, SLC39A6, SLPI, STC2, TFF1, TFF3, TRPS1

Column: pone.0103514.s007.xls-LuminalLike_vs_Luminal_A-Gene_Symbol
Genes (10): CXCL9, DNAJC12, GRIA2, LTF, MMP1, NAT1, PIP, PSD3, SCUBE2, STC2

Column: pone.0103514.s007.xls-LuminalLike_vs_Luminal_B-Gene_Symbol
Genes (6): CPB1, DNAJC12, GRIA2, LTF, SLC19A2, SLC39A6

Column: pone.0103514.s007.xls-LuminalLike_vs_Normal-like-Gene_Symbol
Genes (35): ACTG2, ADH1B, APOD, CAV1, CCNB1, CENPU, CKS2, CLDN8, COL11A1, CRYAB, FABP4, GABRP, ID4, IGF1, ITM2A, JCHAIN, JPT1, KIT, KRT14, KRT15, KRT17, KRT5, LPL, LTF, MMP1, MMP7, PIP, PRC1, PTN, RRM2, SFRP1, SLPI, TCN1, TGFBR3, TOP2A

Column: pone.0103514.s007.xls-LuminalLike_vs_mApo-Gene_Symbol
Genes (69): ACADM, ACSL1, AGL, ALCAM, ANP32E, APOD, AQP3, ARNT2, CALML5, CCND1, CLDN8, CLU, CRABP2, CRAT, CRIP1, CRYAB, DBI, DHCR7, DNAJC12, ETFA, FABP7, FAH, FMO5, GABRE, GALE, GATA3, GFRA1, GUSB, H2AC8, H2BC12L, HMGCS2, HSD17B2, IDH2, IFI27, IFIT1, IFITM1, IGFBP2, IL6ST, IQGAP2, KRT7, KYNU, LBP, LTF, MAOB, MPHOSPH6, MX1, NAT1, PAPSS2, PERP, PIP, PLAT, PON3, PRSS23, QPRT, S100A14, S100A8, S100A9, S100P, SCD, SERPINA3, SERPINA5, SLC39A6, SLPI, STC2, TFAP2B, TFF1, TFF3, TRPS1, TRPV6

Column: pone.0103514.s004.xls-Up-regulated_genes-Gene_Symbol
Caption: 1 and 2 described above. A complete list of these genes is shown in **Table S3**  Genes used for pathway analysis. Event identifiers were obtained from Reactome analysis; p-values were adjusted by using Benjamini&Yekutieli method for FDR. Hierarchy of events, when present, was marked by “•”, their number corresponding to the level within the hierarchical tree of events (Pathway Browser at http://www.reactome.org/ReactomeGWT/entrypoint.html).(XLS)  Click here for additional data file
Genes (117): ABAT, ACOX2, ADIRF, AGL, AGR2, AMIGO2, ANXA9, AR, ARNT2, ASPN, BMERB1, CA12, CAMK2N1, CCNB1, CCND1, CDH1, CENPU, CERS6, CFD, CKS2, COL11A1, CRABP2, CRIP1, CXCL10, CXCL14, CYP4B1, DCPH1, DNALI1, DUSP4, ECI2, EEF1A2, EFHD1, EMP2, EPCAM, EVL, FBP1, FOXA1, GALNT6, GALNT7, GATA3, GFRA1, GOLM1, GPRC5A, GSTM3, HMGN4, HSPB1, IFI27, IFI44L, IFIT1, IFITM1, IGFBP2, IGFBP4, IL6ST, INPP4B, IRX5, ISG15, JPT1, KRT18, KRT19, LGALS3BP, LRRC17, MAGED2, MAOB, MAPT, METRN, MLPH, MREG, MUC1, MX1, NHERF1, NRIP1, PDZK1, PLAAT3, PLAAT4, PLAT, PLEKHF2, PNMA1, PRC1, PRSS23, RAB25, RBM47, RETREG1, RHOB, RNASE4, S100A14, SCCPDH, SCGB1D2, SCGB2A1, SEMA3C, SERPINA3, SERPINA5, SH3BGRL, SLC2A10, SLC44A4, SORD, STK39, TBC1D9, TFF1, TFF3, TOB1, TOM1L1, TOP2A, TOX3, TPBG, TPD52, TPSB2, TRPS1, TSPAN13, TUBA1A, TUFT1, UBE2S, UGCG, UGDH, VAV3, WWP1, XBP1, ZWINT

Column: pone.0103514.s004.xls-Down-regulated_genes-Gene_Symbol
Genes (252): AACS, ABCA12, ABCA8, ACADL, ACADM, ACE2, ACKR1, ACSL1, ACSM1, ACSS3, ACTG2, ACTR3B, ADAMTS5, ADH1B, ADIPOQ, AKR1B10, AKR1C1, AKR1C3, AKR1D1, ALDH1A3, ALDH3B2, ALOX15B, ANXA1, APOBEC3B, AQP3, ART3, ASS1, BBOX1, BCL11A, BLVRB, BRINP3, C1QA, C1QB, C1S, CALML5, CAV1, CCL19, CD52, CDC20, CDH3, CHI3L1, CHI3L2, CHRDL1, CHST1, CLCA2, CLDN8, CLIC3, CLU, COL9A3, CORO1A, CP, CPVL, CRABP1, CRAT, CRISP3, CRYAB, CSF2RB, CSGALNACT1, CSRP2, CSTA, CTSC, CUX2, CXCL13, CXCL2, CYP2J2, DBI, DHCR24, DHCR7, DSC2, ECHDC2, EGR1, ELF5, EN1, ENPP2, ERBB2, ESRRG, ETFA, EVI2A, EVI2B, FABP5, FABP6, FABP7, FAH, FAR2, FDFT1, FGG, FGL2, FKBP5, FMO2, FMO5, FOS, FOSB, FOXC1, FOXM1, G0S2, G6PD, GABRE, GABRP, GALE, GBP1, GGT1, GGTLC1, GIMAP6, GMFG, GNMT, GPX3, GRB7, GRIA2, GSTP1, GUSB, H2AC8, H2BC12L, HCLS1, HILPDA, HMGCS2, HPD, HPGD, HSD17B2, ID4, IDH1, IDH2, IDI1, IFI16, IFRD1, IGF1, IMPA2, INAVA, IQGAP2, ITGB2, ITM2A, JCHAIN, KCTD12, KIT, KLK5, KMO, KRT14, KRT15, KRT16, KRT17, KRT23, KRT5, KRT6B, KRT7, KRT81, KYNU, LAMP3, LBP, LDHB, LIMCH1, LMO4, LPL, LY96, LYZ, MATN2, MCCC1, MELK, MIA, MMP12, MMP7, MMP9, MPHOSPH6, MS4A1, MS4A4A, MSLN, MSMO1, MYBPC1, MYLK, MYOM2, NAMPT, NDRG1, NFIB, NIBAN1, OPRPN, ORM1, OXTR, PADI2, PAPSS2, PDIA5, PDZK1IP1, PERP, PFKP, PGAP3, PGC, PHGDH, PLAC8, PLS3, PNMT, PON3, POU2AF1, PROM1, PROS1, PSD3, PSMD3, PTN, PTPRC, PTX3, PXMP4, QPRT, RARRES1, RGS2, S100A2, S100A7, S100A8, S100A9, S100P, SAR1B, SCD, SCP2, SCRG1, SDC1, SERHL2, SERPINB5, SERPINE2, SFRP1, SLC26A3, SLC6A14, SLC7A5, SLPI, SMCO4, SMPDL3A, SOX11, SOX9, SPARCL1, SRD5A1, SRGN, SRPX, STARD3, SYNE3, TARP, TCF7L1, TCN1, TFAP2B, TGFBR3, TM4SF1, TMEM158, TMEM45A, TMSB15A, TMSB15B, TRIM36, TRIM68, TRPV6, TSPAN8, TSPYL5, TTK, UCHL1, UGT2B28, VCAM1, VGLL1, VTCN1, WIF1, ZBTB16, ZIC1
